Paper: PMC5856124
Source: Rummagene, which extracts columns of genes from supplementary tables. Genes are given as human symbols even where the study used another organism, and not in the table's order.

Column: v1.xml-Table_2-Smoker_vs_Non-current_Smoker
Genes (11): AHRR CDKN1C CLEC10A CTTNBP2 F2R GPR15 LRRN3 P2RY6 PID1 SASH1 SEMA6B

Column: v1.xml-Table_2-Unnamed_2
Genes (6): HSF4 PBK PGAP4 POU4F1 PRR29 SLC38A3

Column: v1.xml-Table_3-Smoker_vs_Non-current_Smoker
Genes (14): AHRR CDKN1C CLEC10A CRACR2B DSC2 FSTL1 GPR15 GPR63 GSE1 LRRN3 P2RY6 PID1 PTGFR SASH1

Column: v1.xml-Table_3-Unnamed_2
Genes (12): CT83 FAM170A HSF4 KCNE3 NHSL3 NLRP8 OLIG2 POU4F1 PTPN14 SLC17A7 ZNF280B ZNF430

Column: v1.xml-Table_3-Unnamed_3
Genes (5): CCDC138 KSR1 POU5F1B PTPN3 SLC17A5
